Paper: PMC10080323
Gene lists read by software from the paper's tables and supplementary files (Rummagene). Names were converted to human gene symbols, whatever the organism studied; row order is not kept.

Column: Table3.XLSX-AsCas12a-Unnamed_4; Table3.XLSX-St1Cas9_Bri-Unnamed_4; Table3.XLSX-St1Cas9_Esv-Unnamed_4; Table3.XLSX-SpCas9-Unnamed_4; Table3.XLSX-SaCas9-Unnamed_4
Caption: Click here for additional data file
Genes (14): C4A C3 PLAC8 POLR3H SUPT20H C6 C7 NUCLEOLIN C12orf57 C9 BBS9 TBL1XR1 C5 C2
